Paper: PMC4482623 (part 39 of 41)
Source: Rummagene, which extracts columns of genes from supplementary tables. Genes are given as human symbols even where the study used another organism, and not in the table's order.

Column: pone.0130743.s007.xls-Top_15-Unnamed_14
Genes (2389): AARSD1 AATF ABCB10 ABCD3 ABCF1 ABCF3 ABHD10 ABHD5 ABI1 ABL1 ABLIM1 ABR ABRAXAS1 ACAA2 ACACA ACADM ACBD6 ACD ACIN1 ACLY ACO2 ACP1 ACSL3 ACSL4 ACTA1 ACTB ACTBL2 ACTG1 ACTL6A ACTL6B ACTN1 ACTN4 ACTR1A ACTR1B ACTR2 ACY1 ADAM10 ADAR ADD2 ADH5 ADI1 ADRB2 ADRM1 AEBP2 AFG3L2 AGFG1 AGO1 AGO2 AGO4 AGPAT5 AHCY AHCYL1 AHDC1 AHSA1 AICDA AIFM1 AIMP1 AIMP2 AIP AK1 AKAP1 AKAP8L AKIRIN2 AKT1 AKT2 ALAS1 ALB ALDH2 ALDH7A1 ALDOA ALKBH5 ALYREF AMFR AMOT ANAPC1 ANAPC11 ANAPC16 ANAPC2 ANAPC7 ANGEL2 ANKRD13D ANKRD39 ANKS1B ANP32B ANXA1 ANXA2 ANXA5 ANXA7 AP1G2 AP1M1 AP1M2 AP2A2 AP2B1 AP2M1 AP4S1 APBB1 APBB2 APC APEX1 APEX2 APOBEC3G APP APPBP2 APPL1 APRT AR ARAF ARAP1 ARCN1 AREG ARF1 ARF4 ARF6 ARFGAP1 ARFGAP3 ARFIP2 ARGLU1 ARHGAP9 ARHGDIA ARHGDIB ARHGEF2 ARHGEF5 ARID1A ARID3A ARID3B ARL2BP ARL3 ARL4D ARL8B ARMC1 ARMC6 ARMCX3 ARNT ARPC1A ARPC1B ARPC2 ARPC5 ARPP19 ARRB1 ARRB2 ARRDC1 ASAP1 ASB6 ASCC1 ASPH ASPSCR1 ASS1 ASXL1 ASXL2 ATAD1 ATAD3A ATAD3B ATF2 ATF3 ATF4 ATF5 ATF6 ATF7IP ATG12 ATG13 ATG16L1 ATG5 ATG7 ATM ATN1 ATP2A2 ATP5F1A ATP5F1B ATP5F1C ATP5PD ATP5PO ATP6V0D1 ATP6V1A ATP6V1C1 ATP6V1E1 ATP6V1F ATP6V1G1 ATR ATXN1 ATXN2 ATXN2L ATXN3 AURKA AURKB AXIN1 B4GALT5 BAG1 BAG2 BAG3 BAG4 BAG6 BAIAP2 BARD1 BASP1 BCAP31 BCAR1 BCAT2 BCCIP BCKDK BCL10 BCL11A BCL2 BCL2L11 BCL3 BCL6 BCL7B BCLAF1 BCR BEGAIN BHLHE40 BIRC5 BLM BLMH BLOC1S1 BLOC1S2 BMI1 BMPR1B BMX BNIP1 BNIP3 BOP1 BRCA1 BRD2 BRD3 BRD4 BRF1 BRMS1 BRWD1 BSG BTBD3 BTF3 BTK BTRC BUB1 BUB3 BUD31 BYSL C1D C1QBP CAB39 CACNB1 CACYBP CAD CALM1 CALR CAMK1 CAMK2A CAMKK2 CAMKV CAND1 CANX CAPRIN1 CAPZA1 CAPZA2 CAPZB CARM1 CARS1 CASK CASP2 CASP3 CASP8 CAT CAV1 CBFB CBL CBR1 CBR4 CBX1 CBX3 CBX4 CBX5 CCAR2 CCDC14 CCDC15 CCDC47 CCNA2 CCNB1 CCND1 CCND3 CCNE1 CCNE2 CCNG1 CCNI CCNK CCT2 CCT3 CCT4 CCT5 CCT6A CCT7 CCT8 CD44 CD47 CD59 CD81 CDC20 CDC23 CDC25A CDC34 CDC37 CDC42 CDC42EP4 CDC42SE2 CDC5L CDC7 CDCA3 CDH1 CDIPT CDK1 CDK12 CDK16 CDK17 CDK18 CDK2 CDK3 CDK4 CDK5 CDK5R1 CDK6 CDK7 CDK9 CDKAL1 CDKN1A CDKN1B CDKN2A CDKN2D CDT1 CDV3 CDYL CEBPA CEBPB CELF1 CELF2 CENPB CENPI CENPQ CENPT CENPU CEP170 CEP20 CEP250 CEP57 CEP57L1 CEP72 CFDP1 CFL1 CFTR CHAC2 CHAF1B CHCHD6 CHD2 CHD3 CHD4 CHEK1 CHEK2 CHMP2B CHMP3 CHMP5 CHORDC1 CHRAC1 CHTF18 CHTOP CHUK CIAO1 CIAO3 CIB1 CIRBP CISD2 CKS1B CKS2 CLASP1 CLASP2 CLK3 CLN5 CLNS1A CLOCK CLP1 CLSTN1 CLTC CLU CMAS CNBP CNNM3 CNOT1 CNOT4 CNOT7 CNP COASY COIL COMMD8 COP1 COPB1 COPB2 COPG1 COPS2 COPS3 COPS4 COPS5 COPS6 COPS7B COPZ1 COQ10B COQ6 CORO1C COX5B COX6C COXFA4 CPNE1 CPS1 CPSF1 CPSF2 CPSF6 CREB1 CREBBP CREM CRIPT CRK CRKL CRMP1 CRY1 CRYAB CSDE1 CSE1L CSK CSNK1A1 CSNK1D CSNK1E CSNK1G2 CSNK2A1 CSNK2A2 CSNK2B CSRP1 CSTF1 CSTF2 CTBP1 CTBP2 CTDSPL2 CTNNA1 CTNNB1 CTNNBIP1 CTNND1 CTPS1 CTSB CTSD CTTN CUL1 CUL2 CUL3 CUL4A CUL4B CUL5 CYB5B CYCS CYRIB CYTH2 DAB2 DARS1 DAXX DAZAP1 DAZAP2 DCAF1 DCAF12 DCAF7 DCAF8 DCD DCPS DCTN6 DCTPP1 DCUN1D1 DDB1 DDIT3 DDRGK1 DDX1 DDX10 DDX17 DDX18 DDX19B DDX20 DDX21 DDX24 DDX27 DDX39A DDX39B DDX3X DDX41 DDX42 DDX47 DDX5 DDX54 DDX56 DECR1 DECR2 DEDD DEK DENND5A DEPTOR DERL1 DFFB DGUOK DHRS7B DHX15 DHX16 DHX30 DHX9 DIDO1 DIMT1 DIXDC1 DKC1 DLD DLG3 DLG4 DLGAP4 DLGAP5 DMD DNAH14 DNAJA1 DNAJA2 DNAJA3 DNAJB1 DNAJB11 DNAJB12 DNAJB2 DNAJB6 DNAJB9 DNAJC13 DNAJC5 DNAJC8 DNM1L DNM2 DNM3 DNMT1 DNMT3B DOCK9 DPCD DPF2 DPP3 DPY30 DPYSL2 DRAP1 DSN1 DSTN DUS3L DUSP11 DUSP3 DUSP4 DVL2 DYNC1H1 DYNC1LI1 DYNC1LI2 DYNLL1 DYNLRB2 DYNLT1 DYRK1A DYRK1B DYRK2 E2F1 E2F6 EBP ECH1 ECI2 ECT2 EED EEF1A1 EEF1A2 EEF1B2 EEF1D EEF1G EEF2 EEF2K EFHD2 EFS EFTUD2 EGFR EHMT1 EID1 EIF1 EIF1AX EIF2A EIF2AK1 EIF2AK2 EIF2B2 EIF2B5 EIF2S1 EIF2S2 EIF2S3 EIF3E EIF3F EIF3G EIF3I EIF3K EIF3L EIF3M EIF4A1 EIF4A3 EIF4B EIF4E EIF4E2 EIF4G1 EIF4H EIF5 EIF5A EIF5B EIF6 ELAVL1 ELF2 ELK1 ELL ELOB ELP1 EMD EMG1 EML4 ENO1 ENO3 ENTR1 ENY2 EP300 EPAS1 EPB41L1 EPB41L2 EPB41L3 EPB41L5 EPHA2 EPHB4 EPRS1 EPS15 EPS15L1 EPS8 ERBB2 ERBB4 ERC1 ERCC2 ERCC6 ERG ERH ERLIN1 ERLIN2 ESR1 ESR2 ESRRA ESRRG ETFB ETHE1 ETS1 ETV3 ETV4 ETV5 ETV6 EWSR1 EXOC6 EXOC8 EXOSC1 EXOSC10 EXOSC2 EXOSC5 EXOSC6 EXOSC7 EZH2 EZR FADD FAF1 FAF2 FAM114A2 FAM120A FAM120B FAM50A FANCA FANCD2 FANCI FANCL FANCM FARSB FASN FAU FBL FBXL5 FBXO21 FBXO25 FBXO38 FBXO42 FBXO5 FBXO6 FBXO7 FBXO9 FBXW5 FBXW9 FDPS FEN1 FERMT2 FERMT3 FGFR1OP2 FGFR2 FHL2 FIBP FIGNL1 FILIP1 FIP1L1 FKBP1A FKBP2 FKBP5 FKBP8 FKBPL FLCN FLNA FLOT2 FLYWCH1 FLYWCH2 FMNL1 FMNL3 FMR1 FN1 FN3KRP FNBP4 FOS FOXO3 FOXO4 FRMD8 FTSJ1 FUBP1 FUBP3 FUS FXR1 FXR2 FYCO1 FYN FZD4 FZR1 G3BP1 G3BP2 GAA GABARAPL2 GABPA GADD45GIP1 GAK GALE GALK1 GAPDH GAPVD1 GART GATAD2A GATD1 GCC1 GCLC GEMIN4 GFAP GFPT1 GGA1 GGA2 GIGYF2 GIT1 GLB1 GLE1 GLOD4 GLRX3 GMEB1 GNA12 GNAI3 GNAO1 GNAT2 GNAZ GNB1 GNL2 GNL3 GNPTAB GOLGA2 GOLGA4 GOPC GORAB GORASP2 GPANK1 GPD1L GPKOW GRB2 GRK2 GRK5 GRPEL2 GRSF1 GSK3B GSN GSPT2 GSR GSS GSTK1 GSTM3 GSTO1 GTF2A1 GTF2E1 GTF2E2 GTF2F1 GTF2H4 GTF2I GTF3C1 GTPBP1 GUCY1B1 GYS1 H1-0 H1-2 H2AC18 H2AC20 H2AC21 H2AX H2AZ2 H2BC1 H2BC14 H2BC21 H2BC3 H3-4 H3C1 H3C14 H4C1 H4C14 H4C16 H4C9 HACD3 HACL2 HAGH HARS1 HAUS6 HAUS8 HBP1 HBS1L HCFC1 HCK HDAC1 HDAC2 HDAC3 HDAC6 HDAC7 HDAC8 HDGF HDLBP HEATR3 HEATR5B HECW2 HELLS HERC4 HERPUD1 HES1 HEXIM1 HEYL HGS HIF1A HINT1 HK1 HMG20A HMGA1 HMGB1 HMGB2 HMGN1 HMMR HNRNPA0 HNRNPA1 HNRNPA2B1 HNRNPA3 HNRNPAB HNRNPC HNRNPD HNRNPDL HNRNPF HNRNPH1 HNRNPH2 HNRNPH3 HNRNPK HNRNPL HNRNPM HNRNPR HNRNPU HNRNPUL1 HNRNPUL2 HOOK3 HOXC6 HP1BP3 HRAS HSD17B10 HSD17B4 HSF1 HSF2 HSP90AA1 HSP90AB1 HSP90B1 HSPA1A HSPA1B HSPA1L HSPA2 HSPA4 HSPA4L HSPA5 HSPA8 HSPA9 HSPB1 HSPBP1 HSPD1 HSPE1 HSPH1 HTT HUNK HUWE1 IARS1 IARS2 ICMT IER3 IFI16 IFIH1 IFIT5 IFRD2 IFT38 IGBP1 IGF1R IGF2BP1 IGF2BP2 IGF2BP3 IGSF8 IK IKBIP IKBKB IKBKE IKBKG IKZF2 IL7R ILF2 ILF3 ILK IMMT ING1 ING2 ING3 INO80C INSIG2 INTS11 INTS12 INTS3 INTS6 IP6K2 IPO11 IPO4 IPO9 IQCB1 IQGAP1 IRAK1 IRAK4 IREB2 IRF2 IRF2BP2 IRF2BPL IRF3 IRS1 IRS2 IRS4 ISG15 ISOC1 ITCH ITGA4 ITGA6 ITGB1 ITGB1BP1 ITGB3BP IWS1 JAK1 JAK2 JUN JUND JUP KANSL1 KARS1 KAT2A KAT2B KAT5 KAT6A KAT7 KATNA1 KCNN3 KCTD13 KCTD18 KCTD9 KDELR2 KDM1A KDM3A KDM4A KDM5B KDM5C KEAP1 KHDRBS1 KHSRP KIAA0930 KIF1B KIF2C KIF3A KIF3B KIF4A KIF5B KIFAP3 KIFC1 KIFC3 KLC1 KLC2 KLC4 KLF13 KLF4 KLF5 KLF6 KLF8 KLHL22 KLHL26 KNL1 KPNA1 KPNA2 KPNA4 KPNB1 KRAS KRI1 KRR1 KRT1 KRT10 KRT14 KRT18 KRT19 KRT5 KRT9 L3MBTL1 LACRT LAGE3 LAMC1 LAMP2 LANCL2 LAP3 LAPTM4A LARP1 LARP1B LARP4 LATS1 LATS2 LCK LDHA LDHB LGALS3BP LIG3 LIMA1 LIMD1 LIMK1 LIN37 LIN7A LINS1 LIPA LLGL1 LMAN1 LMNA LMNB1 LONP1 LPCAT1 LPL LRBA LRIF1 LRPAP1 LRPPRC LRRC1 LRRC14 LRRC42 LRRC59 LRRK2 LSM1 LSM12 LSM2 LSM4 LSM6 LUC7L LUC7L2 LYAR LYN LYPLA1 MACF1 MACROH2A1 MAD2L1 MAFG MAGED1 MAGED2 MAGEH1 MAGI1 MAGOH MAP1LC3A MAP1LC3B MAP2 MAP2K1 MAP2K3 MAP2K4 MAP2K7 MAP3K1 MAP3K11 MAP3K14 MAP3K5 MAP3K7 MAPK1 MAPK10 MAPK13 MAPK14 MAPK3 MAPK6 MAPK7 MAPK8 MAPK8IP2 MAPKAP1 MAPKAPK3 MAPRE1 MAPRE2 MAPT MARCKS MARCKSL1 MAST1 MAT2B MATR3 MBD1 MBD3 MBD4 MBNL1 MCM10 MCM2 MCM3 MCM4 MCM5 MCM6 MCM7 MCMBP MCRS1 MDC1 MDM2 MDM4 MEAF6 MECP2 MED1 MED20 MED21 MED23 MED24 MED25 MED28 MED30 MED4 MED9 MEF2A MEF2D MEPCE METAP2 MEX3B MGA MGMT MGST3 MIB1 MIDN MIER1 MINK1 MKNK2 MLST8 MLX MMGT1 MMS19 MOB1A MOB1B MORC3 MORF4L1 MORF4L2 MPG MPHOSPH6 MRPL1 MRPL10 MRPL11 MRPL12 MRPL14 MRPL19 MRPL20 MRPL24 MRPL27 MRPL28 MRPL3 MRPL45 MRPL48 MRPL49 MRPL58 MRPS18B MRPS2 MRPS25 MRPS27 MSH2 MSH6 MSL3 MSN MTA1 MTA2 MTA3 MTCH2 MTERF4 MTHFD1 MTOR MX1 MXI1 MYBBP1A MYC MYCBP MYCBP2 MYH10 MYH14 MYH9 MYO1D MYOD1 MYOZ1 N4BP1 NAA10 NAA25 NAA38 NADK NAE1 NAGK NAP1L1 NAP1L4 NAPA NAPB NAPG NARF NAV1 NBPF3 NBR1 NCKIPSD NCOA3 NCOA5 NCOR1 NCOR2 NCSTN NDEL1 NDFIP2 NDRG3 NDUFA5 NDUFA8 NDUFA9 NDUFB10 NDUFB3 NDUFB4 NDUFB6 NDUFS2 NDUFS4 NDUFS6 NDUFS8 NECAB3 NECAP2 NEDD4 NEDD4L NEDD8 NEDD9 NEFH NEFM NEIL2 NEK2 NEK8 NELFA NELFB NELFCD NF1 NF2 NFE2L2 NFKB1 NFKBIA NFX1 NFYA NGLY1 NLK NLRP2 NME3 NOB1 NOC2L NOL11 NOL7 NOLC1 NOMO1 NOMO2 NONO NOP16 NOP2 NOP56 NOS2 NOS3 NOTCH1 NOTCH4 NPAT NPLOC4 NPM1 NR1D1 NR1D2 NR1H3 NR2C1 NR3C1 NR4A1 NRBP1 NRF1 NRIP1 NSD2 NSUN2 NTMT1 NUAK1 NUAK2 NUB1 NUCLEOLIN NUDCD2 NUDT16L1 NUDT21 NUMA1 NUMB NUP107 NUP50 NUP62 NUP62CL NUP93 NUSAP1 NXF1 NXT2 OCIAD1 OCIAD2 OCLN ODF2 OGA OIP5 OPA1 ORC3 ORC4 ORC6 ORMDL1 ORMDL3 OS9 OSBPL11 OSGIN2 OSTF1 OTUB2 OTUD5 OTUD6B OTULIN OXSR1 P3H1 P4HA1 P4HB PABPC1 PABPC4 PABPN1 PACRG PAICS PAIP2 PAK1 PAK2 PAK4 PAN2 PAPSS2 PARD6A PARD6B PARK7 PARP1 PARP3 PARVA PATL1 PBK PBRM1 PCBD1 PCBP1 PCBP2 PCGF1 PCGF3 PCGF6 PCK1 PCK2 PCMT1 PCMTD1 PCNA PCNT PCYT1B PDAP1 PDCD4 PDCD5 PDCD6 PDCD6IP PDCD7 PDCL3 PDE1A PDE4D PDE4DIP PDHB PDIA3 PDIA4 PDIA6 PDK3 PDPK1 PDRG1 PDS5B PELI1 PELI3 PELP1 PER1 PFDN1 PFKL PFN1 PGAM1 PGAM5 PGK1 PGLS PGM1 PGM3 PGR PHACTR4 PHB1 PHB2 PHF12 PHF20 PHF20L1 PHF6 PHF7 PHF8 PHGDH PHLDA1 PHYH PI4K2A PI4K2B PI4KA PIAS1 PIAS2 PIAS3 PIAS4 PIGA PIK3R1 PIK3R2 PIK3R5 PIKFYVE PIM1 PIN1 PIN4 PINK1 PIP4K2C PIP5K1A PITHD1 PITPNB PJA1 PKD1 PKM PKN2 PLCG1 PLD1 PLEC PLEKHF2 PLEKHJ1 PLIN3 PLK1 PLK2 PLK4 PLOD3 PLRG1 PLS3 PLSCR1 PM20D2 PML PMS1 PMS2 PNKP PNMA8A PNPO POGK POGZ POLA1 POLA2 POLD1 POLD3 POLDIP2 POLE3 POLH POLI POLR1A POLR1C POLR2A POLR2B POLR2C POLR2E POLR2F POLR2H POLR3C POLRMT POM121 POP1 POP7 POT1 POU2F1 PPA1 PPAN PPARG PPARGC1A PPAT PPHLN1 PPIA PPID PPIL2 PPM1F PPP1CA PPP1CB PPP1CC PPP1R10 PPP1R12A PPP1R14A PPP1R3C PPP1R8 PPP2CA PPP2R1A PPP2R2A PPP2R5C PPP2R5E PPP3CC PPP4C PPP5C PPP6C PPP6R1 PPP6R3 PPTC7 PQBP1 PRAME PRC1 PRDM4 PRDX1 PRDX2 PRDX3 PRDX5 PREB PRELID3B PRKAA1 PRKAB1 PRKACA PRKACB PRKAR1A PRKAR2A PRKCA PRKCB PRKCD PRKCE PRKCG PRKCI PRKCZ PRKDC PRKN PRMT1 PRMT5 PRP4K PRPF19 PRPF3 PRPF38A PRPF39 PRPF4 PRPF40A PRPF8 PRPSAP1 PRPSAP2 PRR14 PRRC1 PRRC2B PRRC2C PRSS23 PSAP PSAT1 PSEN1 PSEN2 PSMA1 PSMA2 PSMA3 PSMA4 PSMA5 PSMA6 PSMA7 PSMB1 PSMB3 PSMB4 PSMB5 PSMC1 PSMC2 PSMC3 PSMC4 PSMC5 PSMD1 PSMD11 PSMD12 PSMD2 PSMD3 PSMD4 PSMD5 PSME1 PSME2 PSPC1 PTBP1 PTBP3 PTCD3 PTEN PTGES3 PTGR3 PTGS2 PTK2 PTK2B PTK6 PTMA PTMS PTP4A1 PTPA PTPN11 PTPN12 PTPN2 PTPN23 PTPRS PUF60 PUS7L PUSL1 PVR PWP1 PYCR2 PYM1 PYROXD1 QKI RAB10 RAB11B RAB14 RAB1A RAB1B RAB27A RAB2B RAB35 RAB38 RAB4A RAB5A RAB5C RAB6A RAB8A RAB8B RABEP1 RAC1 RACK1 RAD21 RAD23A RAD23B RAD50 RAD51C RAD54B RAE1 RAF1 RAI2 RALBP1 RAN RANBP1 RANBP2 RANBP3 RANBP9 RAP1B RAP1GDS1 RARA RARS1 RASA1 RASA3 RASSF1 RASSF8 RAVER1 RB1 RB1CC1 RBBP4 RBBP5 RBBP7 RBBP8 RBCK1 RBFOX2 RBL1 RBL2 RBM12 RBM14 RBM17 RBM23 RBM25 RBM39 RBM42 RBM4B RBM7 RBM8A RBMX RBX1 RCAN1 RCBTB1 RCOR3 RELA RETREG3 RETSAT RFWD3 RGS3 RHOA RICTOR RING1 RIOK1 RIOK2 RIPK2 RMND5A RNF11 RNF115 RNF130 RNF14 RNF149 RNF185 RNF19B RNF2 RNF38 RNF4 RNF41 RNF5 RNF8 RNGTT RNH1 RNPS1 ROCK1 RPA1 RPA2 RPAP3 RPF2 RPL10 RPL10A RPL11 RPL12 RPL13 RPL13A RPL14 RPL15 RPL17 RPL18 RPL18A RPL19 RPL21 RPL22 RPL23 RPL23A RPL24 RPL26L1 RPL27 RPL27A RPL29 RPL3 RPL30 RPL31 RPL32 RPL34 RPL35 RPL36 RPL37 RPL37A RPL38 RPL4 RPL5 RPL6 RPL7 RPL7A RPL7L1 RPL8 RPL9 RPLP0 RPLP1 RPLP2 RPN1 RPP14 RPP30 RPRD2 RPS10 RPS11 RPS12 RPS13 RPS14 RPS15 RPS15A RPS16 RPS17 RPS18 RPS19 RPS2 RPS20 RPS21 RPS23 RPS24 RPS25 RPS26 RPS27 RPS27A RPS28 RPS29 RPS3 RPS3A RPS4X RPS5 RPS6 RPS6KA1 RPS6KA5 RPS6KA6 RPS6KB1 RPS7 RPS8 RPS9 RPSA RRAGB RRP15 RRP1B RRP9 RSBN1 RSF1 RSL1D1 RSL24D1 RSPH3 RSU1 RTF1 RTKN RTL8A RTN3 RUNX1 RUNX2 RUVBL1 RUVBL2 RWDD2B RXRA RXRB RYBP RYK S100A16 S100A8 SACS SAE1 SAFB SAFB2 SAMHD1 SAP18 SAP30 SAR1A SARM1 SARS2 SART1 SBDS SBF1 SCAF11 SCAMP1 SCAMP3 SCAMP4 SCD SCO2 SDC1 SDCBP SDF4 SDHA SDHB SEC24C SEH1L SELENOI SELENOT SENP1 SENP3 SERBP1 SERPINH1 SERTAD1 SET SETD3 SETDB1 SF1 SF3A1 SF3A2 SF3A3 SF3B1 SF3B2 SF3B3 SF3B4 SF3B6 SFN SFPQ SGK1 SGK2 SGK3 SGTA SH3BP5 SH3GL2 SH3GLB1 SH3KBP1 SHC1 SHMT1 SHMT2 SHOC2 SIAH1 SIAH2 SIK2 SIN3A SIN3B SINHCAF SIRAL1 SIRT1 SIRT2 SIRT5 SIRT6 SIVA1 SKA3 SKAP2 SKIC3 SKIL SKP1 SKP2 SLC16A1 SLC22A5 SLC25A10 SLC25A3 SLC25A5 SLC25A6 SLC30A5 SLC38A2 SLC39A14 SLC3A2 SLC4A1AP SLC68A1 SLC7A1 SLTM SLU7 SLX4 SMAD1 SMAD2 SMAD3 SMAD4 SMAD5 SMAD7 SMAP1 SMARCA2 SMARCA4 SMARCA5 SMARCAD1 SMARCB1 SMARCC1 SMARCC2 SMARCD3 SMARCE1 SMC1A SMC3 SMC4 SMC5 SMN1 SMURF1 SMURF2 SMYD3 SNAP23 SNAP25 SNCA SND1 SNRNP200 SNRNP40 SNRNP70 SNRPA SNRPB SNRPD1 SNRPD2 SNRPD3 SNRPE SNRPF SNU13 SNW1 SNX1 SNX4 SNX8 SOCS1 SOCS3 SOD2 SON SOS1 SP1 SPART SPATA2 SPC24 SPOP SPPL3 SPRY2 SPSB1 SPTAN1 SPTBN1 SPTLC1 SQSTM1 SRC SREBF1 SREBF2 SRP54 SRP68 SRPK1 SRPK2 SRPRB SRR SRRM1 SRRM2 SRRT SRSF1 SRSF10 SRSF11 SRSF2 SRSF3 SRSF4 SRSF5 SRSF6 SRSF7 SRSF8 SRSF9 SSB SSBP1 SSR1 SSRP1 ST13 STAG1 STAT1 STAT3 STAT5B STAU1 STIP1 STK11 STK24 STK25 STK26 STK3 STK33 STK38 STK4 STN1 STOML2 STRADA STRN3 STRN4 STUB1 STX12 STX2 STX7 STXBP1 SUB1 SUMF2 SUMO1 SUMO2 SUMO3 SUPT16H SUPT4H1 SUPT5H SUSD6 SUV39H1 SUZ12 SYF2 SYK SYMPK SYNCRIP SYNJ2BP SYVN1 TAB1 TAB2 TAF1B TAF6 TAF7 TAF9 TAF9B TAGLN2 TANK TAP2 TARDBP TARS1 TBC1D20 TBC1D5 TBC1D7 TBCB TBCD TBK1 TBL1XR1 TBP TBPL1 TCEA1 TCEA2 TCEAL2 TCEAL8 TCERG1 TCF25 TCF3 TCF7L2 TCP1 TDG TDP2 TECR TEK TENT5C TERF1 TERF2 TERF2IP TFAM TFAP2A TFAP2C TFAP4 TFB2M TFDP1 TFG TGFBR1 TGFBR2 TGM2 THOC3 THOP1 THRA THRAP3 TIA1 TIMELESS TIMM13 TIMM50 TIMMDC1 TIPRL TIRAP TJP1 TK1 TLE3 TM2D1 TMED4 TMED9 TMEM127 TMEM237 TMEM38B TMEM41B TMEM97 TMOD3 TMPO TMX1 TMX3 TNF TNFRSF1A TNIP2 TNK2 TNNT2 TNPO2 TOB1 TOLLIP TOM1 TOM1L2 TOMM20 TOMM34 TOP1 TOP2A TOPORS TOX2 TP53 TP53BP1 TP53BP2 TP53RK TP63 TP73 TPD52L2 TPI1 TPM1 TPM3 TPMT TPR TPRA1 TPT1 TPX2 TRA2A TRA2B TRADD TRAF2 TRAF3 TRAF6 TRAIP TRAM1 TRAP1 TRAPPC2L TRAPPC3 TRIB2 TRIB3 TRIM16 TRIM21 TRIM23 TRIM27 TRIM28 TRIM32 TRIM33 TRIM37 TRIM39 TRIM41 TRIM47 TRIM63 TRMT112 TRMT1L TRMT2A TRRAP TRUB1 TSC2 TSG101 TSLIG3A TSPAN14 TSPYL1 TSPYL2 TTK TTLL12 TTN TUBA1A TUBA1B TUBA1C TUBA4A TUBB TUBB2A TUBB2B TUBB3 TUBB4A TUBB4B TUBB6 TUBG1 TUBGCP4 TUFM TWF1 TWF2 TXLNA TXN TXNDC11 TXNDC5 TXNL1 TYMP U2AF1 U2AF1L4 U2AF2 UBA1 UBA2 UBA52 UBAC1 UBAP2L UBASH3B UBB UBC UBD UBE2C UBE2D1 UBE2D2 UBE2D3 UBE2D4 UBE2E1 UBE2E2 UBE2G1 UBE2I UBE2K UBE2L3 UBE2M UBE2N UBE2S UBE2T UBE2V1 UBE3A UBE3C UBE4B UBL3 UBL4A UBQLN1 UBQLN2 UBQLN4 UBR4 UBR5 UBTF UBXN6 UBXN7 UCHL1 UCHL5 UHRF1 UHRF2 UIMC1 UNC45A UNG UPF1 UPF2 UQCRB UQCRC1 UQCRFS1 URI1 USF1 USO1 USP10 USP11 USP15 USP2 USP21 USP22 USP28 USP37 USP39 USP5 USP6 USP6NL USP7 USP9X UTP14A UTP18 UTP20 UTP23 UTP25 UTP4 UXT VAMP2 VAMP3 VAPA VAPB VAT1L VAV2 VCAM1 VCP VDAC2 VDAC3 VDR VHL VIM VKORC1L1 VMA21 VMA22 VPS28 VPS29 VPS33B VPS35 VPS37A VPS41 VPS4B VTA1 WAC WAPL WARS1 WDHD1 WDR1 WDR4 WDR43 WDR44 WDR45 WDR45B WDR5 WDR77 WIPI2 WNK1 WRN WRNIP1 WWP1 XIAP XPO1 XPO5 XPO7 XRCC1 XRCC5 XRCC6 YAP1 YARS2 YBX1 YBX3 YEATS4 YES1 YTHDC1 YTHDF1 YTHDF2 YWHAB YWHAE YWHAG YWHAH YWHAQ YWHAZ YY1 YY1AP1 ZAP70 ZBTB14 ZBTB16 ZBTB17 ZBTB2 ZC3H14 ZC3H15 ZC3H18 ZC3HAV1 ZC3HAV1L ZC3HC1 ZCCHC12 ZCCHC7 ZCCHC8 ZDHHC12 ZEB2 ZFAND5 ZFC3H1 ZFP36 ZFR ZFYVE16 ZHX1 ZKSCAN1 ZMYM2 ZMYM3 ZMYM4 ZNF217 ZNF281 ZNF410 ZNF483 ZNF554 ZNF622 ZNF638 ZNF706 ZNF74 ZNF740 ZNF800 ZNRD2 ZSCAN18 ZW10 ZWINT ZYG11B
